Paper: PMC7783807
Gene lists read by software from the paper's tables and supplementary files (Rummagene). Names were converted to human gene symbols, whatever the organism studied; row order is not kept.

Column: mmc1.docx-0-Page_No
Caption: Supplementary data 1
Genes (5): RPS15 RPS16 RPS18 RPS17 RPS13
